Source: Rummagene, which extracts columns of genes from supplementary tables. Genes are given as human symbols even where the study used another organism, and not in the table's order.

Genes (16): ASRGL1, BEST1, CPSF7, DAGLA, FADS1, FADS2, FADS3, FTH1, INCENP, MYRF, RAB3IL1, SAXO4, SDHAF2, TMEM138, TMEM216, TMEM258
Column: 41591_2023_2271_MOESM3_ESM.xlsx-ST18_SMR-SMR_results_for_lipid-trait_gene-lipid_and_gene-trait_associations; 41591_2023_2271_MOESM3_ESM.xlsx-ST18_SMR-Unnamed_3
Caption: ASD, siblings without a diagnosis (SIB) and unrelated children without a diagnosis (UNR) (Fig. **1**)  Supplementary Tables 1–25

Paper: PMC10115648
